Paper: PMC11793774 (part 22 of 25)
Gene lists read by software from the paper's tables and supplementary files (Rummagene). Names were converted to human gene symbols, whatever the organism studied; row order is not kept.

Column: ppat.1012456.s013.xlsx-CD163-MRC1--Unnamed_0
Genes (804): FLNA, SH3BP2, CD52, SYF2, CYBA, ATP5PD, CCL18, DDX17, LAPTM4A, TPM4, ABHD12, CIMAP1B, CAPZB, FAM89A, AGTRAP, MPP1, TRA2B, MT-ATP6, TXNIP, DAD1, COX7C, RILPL2, CAMTA1, ATP5F1B, SUMO3, PRDX5, MT-CO3, PRKAR2B, LMAN2, NPM1, CD83, SFTPB, HERPUD1, PSMB9, KDELR1, ANAPC11, ERGIC1, COLEC12, GUCY1B1, PSMF1, CD81, HNRNPA0, PSMB6, HPGD, TMSB10, CDC42, MFF, MX1, RAMP2, PCBD1, ARHGAP18, SLC3A2, DNASE1L3, IFNGR1, LGALS3, KCNMB1, WDR1, ISCU, PLIN2, RAB20, ACAD10, TUBB2B, HPCAL1, BOLA3, SNX5, PRMT2, GYG1, SPARCL1, PRPF31, STAT1, SLC25A3, TMOD3, NDUFA5, RNASE1, ARL6IP4, ANXA2, SRSF2, ATP5MC1, NDUFS2, FUCA1, DDOST, PHB1, HADH, OST4, CSNK1A1, NDUFS8, MT-ND5, TGOLN2, TCEAL9, HSP90AA1, S100A4, NR1H3, HINT1, DOCK2, WAC, TMED9, PGC, MT2A, SLC25A43, RNASET2, CD163, REEP3, RHOG, NAAA, CSRP1, NCOA4, RBM17, NANS, LAIR1, YBX3, GLUL, PDCD2, DUSP1, MGP, TIMM8B, RAB11FIP1, SND1, RPL3, PAK2, SYNGR2, FYTTD1, PARP6, TREM1, LSP1, MGST3, SNX10, STRAP, SPMIP1, YWHAZ, CASP5, TIMP3, MRPL14, DNAJA2, ARFGAP3, NFKBIA, YWHAE, ZNF706, CRIP1, TIPE2, RDX, CSK, RAB32, TRAPPC2L, CCT6A, HYPK, FCGR1A, SCARB2, APOC2, DNAJC25, CANX, HNRNPA1, GADD45B, MRPS21, CIB1, NUB1, LYN, HVCN1, RASSF4, EMP3, VIM, MT1X, PKN1, SYNJ2BP, LTA4H, DCTPP1, RAB10, TUBB6, GRN, CBX3, TMED2, MVP, P4HB, TAX1BP3, NDUFC2, ALOX5AP, BTG2, PLSCR1, RTN4, ARL8A, SEC62, LIPA, HACD4, UBE2E2, APOE, PTPN12, CUTA, GTF3C6, RPS19BP1, SDC2, EFHD2, ITGA6, SCD, MKKS, NAA20, HSP90B1, POLR2I, TAGLN2, ANP32B, EPAS1, HCLS1, KLF6, UFM1, BTG1, RER1, WBP2, CYP27A1, RAB2A, SORBS3, PRCP, FNBP1, CREG1, RAB8A, CD46, NUDC, CYBB, GSTP1, AIMP1, CNIH1, ATP6AP2, GLIPR2, RPL19, CACYBP, PSMA3, BLVRA, GNPDA1, TALDO1, PSMB10, DDX3X, CD36, UQCRC1, MT-ND3, SH3BGRL, SSR2, ATXN10, SPTBN1, RPS20, SNAP23, HMOX1, ANP32A, CTSB, NADK, ROMO1, GPBAR1, PHB2, MRPL36, LRRFIP1, FAM107B, UPF3A, RPL27A, RPS6KA1, MYL12B, TUBB, NDUFAF8, HEXB, MICOS13, ARL11, ELOC, MRPS26, CLTC, CBR1, VMO1, GSTM4, CKB, ADAP2, MT-CO1, URM1, BBLN, GNB1, ACAP2, PSMG2, JUNB, TSPO, MT-CO2, IGSF6, GPX1, SPG21, ANXA1, COPRS, NDUFB3, CALM3, SKAP2, RABAC1, PGK1, VAT1, EIF1B, CEBPD, STX11, MSR1, TOMM22, RNF7, RPS17, FDX1, MYL6, CXCL3, G3BP1, VAMP8, ITPK1, TECR, ARHGDIB, NPTN, ACTB, MT-ATP8, PTPN1, CXCL10, SYN2, CFP, SPCS3, UBD, SNX6, TMEM147, VPS29, GRAMD1A, CCT7, CCDC85B, RPL35, MBP, PPT1, CHI3L1, PLAUR, ABCG1, DNAJB1, RGS10, WAS, CHMP5, RPL37A, TMBIM6, VEGFB, ENSA, AKR1B1, UBE2S, CPM, ALDH1A1, ERCC1, AP2S1, MS4A7, FCGR2B, SLAMF9, HCK, FAM174C, CHIT1, CAV1, INO80C, LRRFIP2, APOC4, CXCL9, SCP2, RAB4A, TAPBP, LMNA, PLAAT3, DNAJA1, PGLS, MORF4L1, NDUFA12, PARK7, RMDN3, XBP1, PLAC8, S100A10, SMPDL3A, ZFP36L1, CPQ, ENO3, UBE2L6, IL18, HSPA5, RWDD1, CYRIB, CYB561A3, IFI6, CD9, ETFB, ARPC3, CORO1A, CSDE1, DBNL, SSR3, GPCPD1, ATP6V1E1, DAB2, MT-CYB, PHLDA2, MRPL52, APOL2, FOS, TIMD4, UBB, MT-ND4, EIF3L, PSME1, OTUD1, DCTN3, PTPRA, NUCB1, CEP85, PLAAT4, IRF8, ELOVL5, MEA1, APPL1, PSMB8, VAPA, RAC2, GOLGA7, ZFP36, IDH2, NAP1L1, CD44, CCT8, SRSF7, EEF1A1, IDH1, PSMB1, ADA, AIM2, PPIB, COMMD1, CD151, SAMHD1, XRCC5, EIF4A2, HNRNPF, RHOA, NECAP2, BIN2, HIKESHI, B2M, TRAM1, EIF4B, CASP1, CASP12, SDF4, HEBP1, MARCO, RBPMS, UHMK1, MT-ND2, ARL8B, BZW1, CLNS1A, HMGN3, PIGP, TMEM150B, CXCL8, WDR13, SRGN, FIS1, RETN, CYCS, DPH2, PYGL, PSMA2, FCER1G, SHTN1, POLD4, C1orf122, PSAP, GSTK1, PET100, CD63, ADK, NUCLEOLIN, RAB13, EPSTI1, DNM2, CELA2B, ATP6V1B2, SFTPA1, UBE2N, GBP7, MOCOS, APP, ADGRE5, PSME2, TRAPPC3, EWSR1, SERPINB9, HMGB1, SRSF5, ZC3H10, NDUFV1, YJEFN3, CALR, D2HGDH, PSMA7, RPN2, SFTPC, UCP2, CDA, ACTR3, JUN, CTDNEP1, PGD, CORO1B, ARL5A, ADIPOR1, MRPL18, RNF103, RHBDD2, LAPTM5, SSR1, PLEKHB2, FXYD5, LYZ, PSMA4, IL1B, JUND, COX7A1, MT1E, RARRES1, HSD17B11, DECR2, LDHA, OSBPL11, UBL7, CNPY3, TBC1D24, FOSB, CITED2, TNFRSF21, TXN2, CLTA, SF3B6, TEX264, CAMP, PSMC3, RUFY3, SLC1A5, LRIF1, MCEMP1, KTN1, SFPQ, PILRA, CD209, MORF4L2, DYNLRB1, IFI30, IFI27, SLIRP, PJA2, TMEM14B, ANXA6, BLVRB, KRTCAP2, IDH3G, IFNAR2, HADHA, FKBP8, HSPH1, CYC1, MTPN, MSN, PLA2G2D, SNX17, LIMD2, CEBPB, CXCL16, MVB12A, PUF60, COPE, SHOC2, CTSD, RDH5, SNRPB2, SMIM14, VDAC3, SLC25A4, HAX1, PIP4K2A, PSMB3, SUB1, FABP4, RPS4Y2, CHCHD2, VCP, FRMD4A, MPC2, TRPV2, BCAP31, GATM, LSM6, CAPZA1, WASF2, SERPINA1, MTDH, PLP2, MPEG1, SEC61G, LIMS1, DDRGK1, COPZ1, IL2RA, GADD45A, DRAP1, FYB1, PZP, DDX18, JAK1, SRI, ATP5MG, GUK1, SMS, MOSPD2, GTF2H5, CD68, PLEKHO1, MRC1, CD320, CNDP1, RHEB, NFE2L2, PSMB2, NINJ1, RPN1, BAIAP2, RPL13A, CTSZ, CCDC50, USP36, TMEM176B, WDR83OS, CLIC4, CTSA, NCKAP1L, PSMB7, KLF4, NDUFA8, CSTB, LGALS3BP, GPX4, SSR4, CFDP1, MCL1, TPP1, LCP2, SUPT4H1, STX7, SELENOH, PFAS, LILRA3, OLR1, DPP7, ASAH1, HDDC2, GNG5, FERMT3, RPSA, NTAN1, POLR2G, HSPB1, CMTM6, PPP1CC, NCK1, SMC6, MT-ND6, APLP2, HAGH, SRSF11, ZNF581, H2AZ2, KYNU, CLEC4A, GPSM3, PEPD, JOSD2, MYDGF, SLC40A1, RNF167, EIF4A1, RAN, GALNT1, SSNA1, SDHB, RGCC, ARPC5L, CCPG1, ANXA5, SERINC1, IK, NIT2, CAPZA2, ATP6AP1, CCDC124, PPARG, LSM14A, TSG101, CYSTM1, ZBED1, NCBP2, MS4A6A, AGER, PRPF40A, EIF6, SARAF, LILRA5, RNF13, EIF4G2, SNRPB, WIPF1, COMMD9, PGAM1, ABHD5, ACP5, NDUFA1, ITGB1, SDHD, FCN3, KLHL23, PDLIM1, KGD4, ATF3, GABARAPL2, OS9, SEPTIN9, NR1H2, PPM1G, IRF9, SERBP1, PSMC4, RAB1A, ID2, TNFSF12, IFI27L2, NENF, HOPX, IL13RA1, HSPA8, AIF1, AHNAK, ARF4, SMAP2, CERS5, NAGK, SEC61B, ALDH3B1, C1QC, FUOM, S100A6, CASP4, RPL22L1, STK17A, UBE2D3, ERLEC1, APH1A, MMD, MRPS23, G0S2, AUP1, SPCS1, NAA10, BCL2A1, PRDX1, APOC1, RAB31, EGR1, PPIH, NCF4, JTB, IL7R, SLC38A6, NPC2, MT-ND4L, ZYX, LAMP1, PSMA5, PDCD10, DSTN, TLN1, FMC1-LUC7L2, POLR2E, STK24, PPDPF, BHLHE41, LAP3, FHL1, TOPORS, CFD, NDUFB11, PYCARD, TGM2, LPXN, MAP3K13, BCCIP, TSC22D3, RPL23A, RGL1, NXPE3, PPP1R15A, COTL1, NDUFAB1, PM20D2, SNRPE, ADIRF, GPNMB, NOL7, TMEM258, DHRS7, SHISA5, SCPEP1, PTGDS, NDUFV2, CD300LF, COMT, DAP

Column: ppat.1012456.s013.xlsx-CD163_MRC1--Unnamed_0
Genes (231): GPX1, IFI27, RUNX1, COX7A1, SRGN, ETS2, MT-ATP8, MZT2B, GLUL, NUFIP1, TRPS1, CDKN1A, MT-CO3, IDH2, ACTB, VMO1, MRPL54, RAPGEF1, POLR1F, PRMT9, DENND3, METRNL, RPS20, MT-ATP6, RASSF4, IGF2R, MOB4, CRIP1, RPL19, PID1, ELL2, REL, CHCHD2, CXCL14, IDO1, HDAC9, STYXL1, SPIDR, ISG20, HIF1A, ADGRB3, LIPA, CAMP, FN1, EGR1, ANXA1, GNA13, RPL23A, APOL6, GTF2H5, EPB41L3, S100A2, LDHA, HSPA8, IFI35, SLC36A4, PLEK, RUVBL2, ITPR2, TAGLN2, THBS1, NFE2L2, CRISPLD2, RPL13A, IFI16, HMOX1, SQSTM1, ANXA2, RB1, HBEGF, ODAD3, CSRNP1, PRDX1, FAM107B, ABCA1, JUN, CD83, PLAAT3, FAM20C, PRCP, ZFP36, PER1, PTBP3, RHOB, RPS4Y1, HPCAL1, ARHGAP32, SDCBP, SAMTOR, ARL2, KRT10, LFNG, SYN1, HSPD1, NAMPT, TXNIP, KLF4, TCF7L2, ISG15, CD14, CACYBP, PLD4, ABTB3, ANTXR2, S100A6, RILPL2, SNRPG, GPBAR1, IFI6, DOCK4, NET1, LIMS1, TMTC2, FKBP5, SHTN1, PELI1, CPVL, CXCL10, ADORA2B, HSPB1, GAPDH, RPL37A, GLIPR2, CEP85, MAP3K8, SRSF5, MT-CO1, JUNB, BTG2, NFIL3, CD68, TNFAIP3, ATP1B3, ABCC1, NCAPH, THBD, NEDD4L, OASL, OSM, PDE4D, RUNX3, RBPMS, MX1, MSR1, RPSA, GSTM4, CAMK1D, SIGLEC6, HCST, AGK, TIPE2, HSP90AA1, DNAJA1, MT-ND2, LPL, MT-CO2, NRG1, DUSP2, PNP, RGS2, ISCA1, NINJ1, SULF2, RNF19B, RABGEF1, PDLIM5, DNAJA4, KLF2, ZNF703, HSPH1, ZC3H10, LYZ, MTSS1, CFD, SFTPC, CEBPB, TBC1D9, MT-ND4, RPL35, SOD2, LILRA3, HERPUD1, UBB, USP36, FOSL2, ATP13A3, PIM3, S100A10, SLC11A1, LILRA5, SYN2, RPS24, VCAN, AKR1B1, SERPINA1, PLD3, CSTB, DNAJB1, DUSP1, FOSB, RGCC, GNA15, GSTP1, RAB27A, RNASEH2B, IRF1, SCN2A, ARG2, IFIT2, DUSP5, RPS5, ALPK1, EIF5, OGFRL1, TGFB1, APOBEC3A, BAG3, PITPNA, FDX1, NR4A2, APLP2, XPO6, CELA2B, LMNA, JARID2, NFKBIA, ID2, LILRA2, IL10RA, DDIT4, S100A4

Column: ppat.1012456.s013.xlsx-CD163_MRC1-Unnamed_0
Genes (1420): CLTC, RWDD4, CXCR4, SNRPG, CEBPB, CYB5R1, LCP2, BCAM, TAOK3, RNF167, MARCO, ITCH, MORF4L2, EGFL7, PTPA, SKIL, IFI30, SLCO2B1, SGK1, SCAMP1, RNF181, FRMD4A, HMOX2, NCOA4, OGDH, RPLP2, ABHD12, DAB2, GOSR2, TSC22D1, ATF3, GNG11, RAN, ACOD1, FDX1, YBX1, METTL26, APOL6, RTN4, MX1, RIPK2, PLEK, RIGI, RPL36AL, UBL3, ZMAT3, CORO1A, GAB2, ELMO1, UBE2Q2, PCBP1, MTHFS, NMRAL1, CNRIP1, PER1, STAM2, RNASE1, MAN1A1, NCAM1, G0S2, ZFAND3, ETS2, JOSD2, LTBR, SLC47A1, CD69, GPHN, YTHDC1, DUSP1, SNX29, ACSL1, LIMK2, MAP3K8, MOSPD3, BCAP31, SLC7A8, MANBA, KMT2C, RASSF4, AGER, SNX18, KMO, EIF3D, VAPA, MT2A, SF3B2, WDR13, AFDN, LAT2, GPR132, DOP1B, TSPAN14, HIPK1, INHBA, PAOX, POLR1D, CERT1, RGS18, VPS37B, RNASE4, TLE2, NDUFS7, NEURL3, TNF, STMN1, NUB1, OLR1, SGMS1, CASP4, ZRSR2, PLGRKT, VEGFA, POMP, XAF1, SLFN5, NECAP1, SLC8A1, AAMP, TUBB6, RNF13, CARS1, BLVRB, CXCL11, RPS14, RHEX, ELF1, ADAMTSL4, PCDHAC2, ZCCHC17, MRPS12, NR4A1, ADGRE2, CENPV, JTB, KLHL23, AIG1, TUBA1A, CPM, GPBAR1, ZC3H12A, SCARB2, CSDE1, TLN1, PLP2, IL1A, C3AR1, S100A11, ANO6, PSMB10, CITED2, CXCL16, BCL2A1, EFL1, PNPLA2, GLUL, BECN1, PRSS53, AKAP7, RAB11FIP1, GPRIN3, STYXL1, PM20D2, SLC2A3, TOMM20, PHF20, UAP1, HPCAL1, MAGED2, IL1B, TMEM205, MACF1, BAX, RPL12, FTH1, AIF1, ANKRD12, ARRDC2, GLIPR2, RHBDD2, TCEAL9, DUSP2, PSMB1, PRR13, RAB20, FBXO6, CLDND1, GPR65, LIMK1, TMX4, CEP85, MRPS34, RPS4X, IKBIP, BLOC1S2, KPNB1, SLC31A1, DENND5A, IL6ST, TGFBR1, LRRC25, SMARCD2, ARL2, LITAF, CP, SYNGR1, ZFAND6, FMNL1, PIK3AP1, ASPH, CSNK1D, FNIP2, ACTB, CD44, DDIT3, TBC1D9B, MYLIP, DNASE2B, CD33, GLB1, CYRIA, RNF149, SVBP, ITGAV, ATP5MC2, GNS, DUSP22, NDUFV2, TAF9, BUD31, DGKZ, VAT1, EIF3K, AIM2, CASP5, IKZF1, RILPL2, SPI1, TREM1, GSTM4, PCNA, TCEA1, CCDC112, PDCD1LG2, MT-CYB, CEP85L, ATP5F1A, FBXO34, FCGR2B, PRRC2C, TFG, ANKRD22, MCOLN1, NRIP1, XYLT1, SSNA1, LACTB, TBC1D14, ADAM17, TOB2, ACTN4, TUT7, HERPUD1, CCL18, PLD1, DIAPH1, IPO5, MPC1, HTRA1, SEPHS2, ADAR, RBM7, XBP1, MAP2K3, SCP2, ABR, SURF4, SEPTIN11, SIPA1L1, MMP9, CHCHD10, CD14, YBEY, RARA, TMEM259, FABP4, CST3, SLC25A6, SCAF11, CLASRP, LHPP, STAMBPL1, CAV2, ARF1, TIMM23, KCNMB1, ITPK1, CKAP4, AATF, S100A2, TNFSF10, SFTPC, MT-CO3, RAPGEF1, ARL5B, MICOS13, CYCS, ASAP1, IRAK2, KRTCAP2, ARNT, UBALD2, SIK3, RPL37A, TREM2, PPARG, CNOT4, BICD2, SETD5, APOL2, IL7R, RPL10, CD151, FAAP20, IFI6, SUSD6, RHOA, RABGGTA, GPR183, PDCD4, RPS3, RAB1A, SLC19A2, GRINA, ARHGEF2, CXCL9, ZDHHC14, DGAT2, PLK3, FCAR, CDA, CD163L1, CD80, ABHD16A, VMO1, SAMHD1, SLC29A1, CD4, AHNAK, MRPL47, UBD, RBL2, ANAPC13, RAB7B, CIMAP1B, RGS1, MSR1, UNC119, TMEM109, IGFBP4, PHF20L1, JARID2, HK3, SLC6A6, SKAP2, CRIP1, RPS3A, COTL1, TMEM150B, RIT1, CAPRIN2, SPR, SAMTOR, CD68, SWAP70, RILPL1, ABHD5, CLTA, SEMA4D, SEC11C, C1QC, HSP90AA1, RPL7, HCFC1, MT-ND4, MTCH1, SPMIP1, GTF2H5, HSBP1, SPHK1, UBB, CD83, COQ6, NUFIP1, DPH2, GAS7, CXCL8, RPL5, SLC39A8, TIMP3, TTYH3, ARL14EP, SLC25A4, KDELR1, TSPAN4, ENO1, FOSB, AZIN1, PTPRC, CHPT1, MAPRE1, CD37, RPN2, MGAT5, MORF4L1, SLC35A5, GSTO1, DAPK3, CCDC71, COX17, KLF3, COMMD9, CSF1R, XRCC6, CALCRL, ATP6V0E1, DUSP5, BRD7, CPVL, EPN1, AP3M1, CTSA, LILRB4, DOCK4, CAPZB, GSTK1, NDEL1, ANG, WTAP, NUDT8, CHI3L1, TAGAP, DESI1, COPS5, CAPZA2, ARL6IP4, KLHDC8B, VEGFB, FLVCR2, CCDC50, BAG3, YPEL3, SFTPB, FXYD5, RGS14, RASA3, MT1E, ARL5A, PPT1, ISG20, VPS26B, EPHX1, SYNGR2, P2RX4, CHCHD6, POLR1B, IGSF6, PRPF31, GADD45B, CYP27A1, B4GALT1, RUNX1, IDO1, RPL10A, SLC2A8, CD52, RNF187, TASOR, APOBEC3A, MEF2A, H2AJ, UNC13D, CDC42EP3, DHRS7, FBXL5, UBE2L6, SC5D, NXPE3, PSMD9, PLIN2, CREBL2, RGL1, NUMB, VCAN, AP1S2, SDHD, NDUFV3, ZDHHC3, TRAPPC2L, EIF3G, MRPL21, ACO1, ATP13A3, SPTSSA, TLR1, DNAJB1, HADHB, YPEL5, MCEMP1, CKLF, ATP6V1E1, PRXL2A, SESN1, CKB, COPE, TRA2B, KPNA2, ITSN1, MMP14, INSIG1, CHMP2A, MTERF3, LIMD2, PMAIP1, USF1, OSTF1, FUCA1, PHACTR2, RMDN3, CCL20, PRPF3, CD5L, PTGDS, CCDC47, VPS13B, JUND, DDX39B, CACNB4, TMBIM6, ZFP36L1, TCIRG1, ID2, LRPAP1, G3BP1, CDKN1A, ADH5, H1-4, MT-ND2, TATDN3, STING1, VCPIP1, RBM42, SMCO4, MRPL17, NIBAN2, SERPING1, AKAP13, STAT1, CSRP1, SERINC3, MT-CO1, BBLN, LRRFIP1, IL2RG, BHLHE41, BLVRA, VWF, MAP2K1, NECAP2, NR4A2, THBD, MAP2K2, RAF1, SEPTIN9, MT-CO2, CALCOCO2, ADIPOR2, PDE4A, OXSR1, IFNAR1, APOC1, RAP1B, CDV3, ADIRF, PAPSS1, SIGLEC1, PTMS, DDX5, PIP5K1C, NFIL3, CD177, SH3BP5, FUBP1, NCK1, LMF2, JMJD1C, SNX19, VDAC3, UQCRC1, ACSL4, ALOX5AP, GPR162, TRA2A, FOS, SNX10, NMI, H2AC20, TMEM165, MCL1, DBI, PIN4, GIMAP7, ZNF589, APP, PLAAT3, HK1, ELL2, REL, LGALS3, S100A6, MFSD12, OAZ1, SLC11A2, TICAM2, FDFT1, DOCK2, ARRB2, GNPDA1, NAGPA, BATF3, AP3B1, ABTB3, PREX1, SLAMF8, GET3, SSBP2, GCNT2, LXN, TMEM38B, WHAMM, PPIC, POLE4, DENND4A, CD9, TIMP1, FMN1, PJA2, MILR1, AIP, S100A10, IER3, CD2AP, CCL5, DLST, SFT2D1, TRIM47, TRIB1, VCAM1, TMEM50A, DIMT1, ARHGAP4, RPS17, WSB1, MAML2, CYBA, S100A8, DMAC1, CD209, PHPT1, STRN4, SCAPER, NFKB1, TNFSF12, NAP1L1, MAZ, PRDM1, RAD51B, VDAC1, CERS6, LSP1, ISCA1, KDELR2, IL1RAP, SYAP1, RPSA, NR4A3, COXFA4, TPT1, SEPTIN2, HSPD1, CREG1, CD101, OSCAR, ADAP1, TRPV2, PRKACB, NIPSNAP2, PBRM1, NDUFB7, CASP1, IL2RA, PLAUR, RBP1, ABCA1, ADORA2B, CCM2, HBS1L, RPS7, NRP1, CPQ, FTL, DNAJB12, SLC2A5, CSTB, OSM, ANXA5, CYTH1, MT1X, SNX8, IFNGR1, TKT, ANKRD24, CD22, SORL1, IRS2, FOLR2, PTTG1IP, AREG, CD58, CFD, PRSS55, DDX24, REXO2, ARHGAP30, PDIA6, CRTC2, IFIT1, CSRNP1, GSTP1, TPM4, PRP4K, PILRA, CCDC88A, FAU, MTHFD2, SLC39A10, STAC3, MRPL57, USP6NL, CUL1, D2HGDH, ODC1, CASP12, RPL18, KDELR3, FOSL2, CCDC6, SYN2, PSENEN, RPS15, PRCP, RELT, RERE, CLK1, MITF, PRPF8, ECM1, TPR, HSPA5, SESN3, EMB, SDHAF4, RALGAPA2, PI4K2A, MED13L, DNASE1L3, PDLIM1, OSBPL8, ARL6IP5, POLD2, ATP1B1, TIPE3, ANXA3, PLVAP, JDP2, CALD1, GIMAP8, RBPMS, EXOC7, PTX3, UPP1, BTG1, DHX58, TSPO, PHF1, AKR7A2, CXCL12, KLF2, FYB1, GCH1, SLC16A3, KLF10, ALCAM, MAF, ANXA2, ICAM1, NEDD9, EEF1A1, SLC16A10, ATP13A2, ENSA, MOB4, FCGR1A, CNP, RALA, TSC22D3, RPL8, SCFD2, PLAC8, EREG, VIM, RAB31, NFKBID, PRKAR2B, SMIM15, STX11, RASGEF1B, SLC15A4, NDUFAB1, MPHOSPH6, METRNL, TRAP1, MYADM, FNDC3B, SLC40A1, THEMIS2, PLA2G2D, TLR4, UBE2R2, SSR3, SERPINA1, NOL8, PDGFC, SHTN1, BNIP3L, LTA4H, IFNAR2, SMPDL3A, CD84, F11R, PIK3CD, RENBP, SNX5, CYB561A3, TNFRSF21, MCUB, LFNG, ACBD5, COX7B, SDHB, APOC2, NUMA1, CFLAR, SCPEP1, MMP2, EAPP, COLEC12, AKAP9, MID1IP1, DNASE2, TM9SF1, LYSET, RPL26, ETV6, CD180, SMC6, ABRACL, ISG15, SLC9A9, DNMT1, IFRD1, CKS2, MT-ATP8, GNB4, PLSCR1, KLF11, COX7A2, CARD9, GNB2, DPYD, GPX4, POLR1H, STXBP2, TSPAN33, CISH, OST4, RHOG, NDUFB10, IKBKG, NFKBIA, PPIH, SDC3, IFI16, BTG2, RAC2, PCM1, NDUFB11, DYRK2, APOC4, OASL, SLC7A7, FHL1, IMPDH1, TET2, IGF1, CEP192, SLC25A51, ZFAND5, RAB5B, AGTRAP, PRKDC, PSMD3, UXS1, SSBP4, SARAF, FUOM, IDH1, PTPN1, TBC1D10B, RBM39, MIER1, MFSD1, APIP, RNF19B, CCNL1, SOAT1, GBP3, RPS20, APLP2, ATP6V1B2, AOAH, ZC3H7A, COX5A, LPL, NDUFB9, ATP5MC3, TMEM51, RCOR1, SCAND1, AAAS, EEF1G, TNFAIP3, DCAF8, PIK3R5, PIM3, TYROBP, EMP3, GEM, RBMS1, IL1RN, RDX, MT-ATP6, SERP1, SNRPB, CXXC5, IL18, CD81, CHIT1, NOSIP, MED8, SLIRP, PTPN6, NOP10, RNFT1, CTSL, POLR1F, USP16, NPL, RPS26, RSU1, ROCK1, BPTF, MYO1G, FLOT1, EPAS1, CCDC186, PELI1, RASSF1, MT-ND3, MS4A7, FUCA2, TIMD4, CYSLTR1, ZEB2, BTF3L4, APPL1, COXFA4L3, CXCL10, ALDH1A1, IL13RA1, CSTA, TMEM179B, HEXB, MRPS33, EPC1, WWP1, EZR, CCL2, WWOX, RABAC1, FAM111A, STAU1, SOD2, ENPP2, SRI, TLR2, TAMALIN, NDUFB2, EPS15, PLBD1, LIPA, SLC1A3, TRIM26, USP3, PANK3, OTUD1, CHP1, DNAJB6, SETD3, TBC1D24, ARHGAP26, IL10, ARID5B, ZFP36, PTPN12, MYL6, FAM241A, PMPCB, SH3BGRL, ARHGAP10, KDM6B, PTP4A2, RAB8B, ARF5, BCL6, VEZF1, CAPN2, HOPX, DDX17, ALDH6A1, TNIP1, SMAD7, CFP, NHERF2, NUCB1, COX7A1, JUNB, PRKCSH, P4HB, HDLBP, DUSP6, ICAM3, ABCG1, SPAG9, MT-ND4L, ADGRG6, RHEB, RHBDF2, UBAC2, GPS2, PIGS, CAST, PZP, MYL12B, MALSU1, S100A4, FLNA, AXL, NFKBIB, IFIT2, TFPI2, PSEN1, ARF4, MIMS2, TIPARP, PKN2, CLIC4, MAOA, ITGA6, SCN1B, CD36, HSD17B14, STAB1, SNN, RNF216, KLF6, MPND, CXCL3, PUM2, JUN, SLAMF9, CBR1, MT-ND5, KCTD20, CSGALNACT2, SFTPA1, SQSTM1, NLRP3, GADD45G, SCARB1, SF3B1, ZMYND11, MYNN, YBX3, TNNI2, HNRNPDL, RPL4, CD63, TGFBI, CTSZ, FAM89A, PRDX5, KTN1, PEBP1, ANXA1, SLC3A2, EIF3B, P2RY13, MRPS23, RGCC, CTSG, SFPQ, PTK2B, TPI1, SP140, IMMP2L, UBA52, LAIR1, ARHGAP18, LYZ, GNB1, EML4, TMEM59, MT-ND6, NR1H3, DMXL2, TAGLN2, RNF5, HMGN3, RPL38, PTGER4, ZDHHC6, RPS8, PLAU, DARS1, LMNA, GPR84, SPG21, RPL23A, ARHGDIB, ESYT2, EPB41L2, FN1, TNFAIP2, JAG2, AOPEP, PITHD1, ARHGAP25, TP53I13, PTGES3, GPCPD1, CNOT3, ZC3H13, SRGN, NINJ1, COX8A, CAMP, PARVG, RBM47, ARHGAP24, SLC1A5, PLXDC2, KDM7A, MLEC, HCST, VKORC1L1, MBD3, SIGLEC5, ELOVL5, GNA15, FMNL2, CUX1, PPDPF, PTPMT1, PLEKHM2, PLEC, AKR1B1, TIMM8B, RDH5, CMTM7, SLTM, GM2A, GTPBP2, CCL4L1, RABGEF1, SPSB3, CAPG, TCF4, SP4, PPP1R15A, NAIP, ATP6V0A1, TBC1D4, CTTNBP2NL, GNAI3, BMPR2, STX3, RPL13A, NDC1, KCNJ10, EHD1, IGF2R, CIAO2A, SERPINE1, MGST3, UBE2S, MAPK6, CYB5A, GPBP1, UVRAG, RETN, RAB13, GPNMB, SMIM29, CCDC57, CCL3, DYNC1LI2, RPS2, CDIPT, UBL7, PYGL, ADI1, CCND1, SRSF5, CWC15, DERA, VCP, HERC5, SAT1, PTPN18, ASAH1, ATP6V1D, GNL2, RGS19, RNASET2, LDHA, SMARCA5, MYO1C, KLF4, OXER1, CHCHD3, ERP29, EAF2, DNAJC1, GSPT1, DUSP23, PSMD4, PEPD, WBP2, SRRM2, ABI3, MACROH2A1, ANTXR2, OSTC, MXD1, CD86, PSMA6, IFI27, PPM1A, TXNIP, PDIA4, ATP1B3, JAZF1, NHSL1, MPEG1, MOCOS, POLDIP3, LARP7, RSRC2, OSBPL9, RGS10, MXD4, UPF3A, CEACAM5, CD72, EPB41L3, ALOX5, COMT, GPX1, ATF4, COPS2, TRPS1, DDIT4, PARK7, HRAS, DOCK10, SMAD1, XRCC5, LILRA5, RGS2, HACD1, PDE4B, MPP1, FCHO2, ABI1, PSMA7, LY86, GRN, LMO2, MTDH, ETV3, SERPINB1, FAM20C, KYNU, ATXN1, LILRA3, MAP4K4, TM6SF1, TMSB10, GUCY1B1, ZC3H10, NCF2, MANF, TUBB2B, RAB7A, KIFBP, DDHD1, LTC4S, RPS16, FUNDC2, SRSF4, SOCS3, SND1, PIK3IP1, UQCC5, IRF1, LY96, SLC11A1, TRMT10B, TEX30, ADA, MPC2, ISOC2, BHLHE40, VAMP8, NAPRT, HMOX1, HNRNPH1, CTSB, DESI2, SLAMF7, ACAD10, SPNS1, NDRG1, SYNJ2BP, FGD4, AGO2, LYN, ARL1, PHLDA2, AMACR, MMP19, MZT2B, ACTG1, SASH1, TIPE2, WDR82, C1D, EGR1, CTSH, CNPY3, HIF1A, DTD1, FABP5, BAG5, ETNK1, CORO1B, TGFBR2, GMFB, TDG, GALNT1, SLC25A37, RFX2, CNOT1, PVRIG, GATM, C1QB, OS9, NCKAP1L, HADH, TAF13, SLC25A24, TMEM176B, PTAFR, STK24, ACP5, ELOC, PLD3, DOK1, OSBPL11, CSK, PFDN2, ECI1, NIBAN1, S100A9, LAP3, UCP2, HBEGF, SEC23IP, IFI27L2, GADD45A

Column: ppat.1012456.s013.xlsx-CD163_MRC1_TREM2-Unnamed_0
Genes (449): MX1, ATP1A1, FAM110A, MRPL33, NSA2, JARID2, LMNA, PSENEN, MNMIP1, CCT4, VIM, MT-ND4, TUBA1C, ARNT, H2BC18, GPR132, MAP3K8, GABRG3, RPSA, SERPINF1, NRP2, GPX1, VMO1, LIPA, MCL1, CD14, EVL, ZDHHC14, PELI1, FOS, CD84, CNN2, TNFRSF1A, THBS1, MT-ND4L, SLC11A1, CTSB, ATP1B3, FOSL2, PTAFR, ULBP3, BHLHE40, MDM2, GNPDA1, SYN2, GZF1, WASF2, GNA13, CPED1, MT-CO2, SLC29A1, CDKN1A, RETN, CCND3, MT-ND6, POLDIP3, FLI1, RPL35, SNX6, CCNL1, DNASE2, FARP2, TNFRSF21, MS4A7, CACYBP, NFKB1, SNX18, JDP2, ZC3H10, MOSPD2, RBX1, FAM107B, GNA15, EGFL7, REL, KMO, PTPN4, RAMP2, DNM2, NUFIP1, APOBEC3A, MCOLN1, CHCHD10, TAGLN, LUC7L3, CD68, MTSS1, ZFP36L1, CARMIL1, ARHGAP29, CYSLTR2, LAPTM4A, CEBPD, LHFPL2, CSF1R, CNPY3, ERO1B, PLAAT3, VPS13C, SLCO2B1, HSPB1, SAMTOR, SPARCL1, ICA1, WDR13, GPBAR1, ARL6IP4, TLN2, TSPAN4, NPC2, PFDN2, CLU, SULF2, TBC1D5, MYL9, DNA2, NCKAP5, TMEM219, STAB1, IDO1, ZSCAN18, EIF5, UBE2L3, RGS2, GADD45G, NMD3, FOSB, SLC35F6, LILRA5, RBPMS, VCAN, CD163L1, DBI, CXCL8, AP3B1, PSTPIP2, RTCB, TAMALIN, RPS4X, KRAS, APOE, TSC22D3, PDIA4, THADA, SESN1, RUVBL2, AIF1, ADIRF, ARHGAP24, CMIP, LRP1, FOLR2, CTSC, ELMOD3, HRH1, RUNX2, CYRIB, IFRD1, FIS1, FMN1, LYVE1, CCT3, HSPH1, GRN, COX4I2, XYLT1, CTSL, JUNB, PLEK, CD200R1, HMOX1, MT-ATP6, CD5L, HPCAL1, SYTL3, TCEAL9, MYOM1, HSPA8, HPGDS, ITGB1, ZSWIM6, CAB39L, CBLB, ANKRD12, PLIN2, GPR183, RAB5A, MT-CYB, COXFA4, ABCB1, SLBP, CD83, PSME1, RPL23A, COXFA4L3, KLF6, SLC16A10, ID3, ITGAM, KIDINS220, NCF2, PPDPF, CCL4L1, RAMP3, MT-ND2, FBXO21, ARID5B, B2M, FN1, CD9, IFI27L2, MAF, CAMKMT, TMEM176B, RNASET2, GATM, ATRAID, KIF5B, FGD4, PER1, VSIR, IL1R2, DAB2, TPM2, NFKBIA, JMJD6, RGCC, GPC5, TNFAIP3, TXNIP, SCN2A, OAS2, P4HA1, NFIL3, SDC2, CCL18, JUND, SOCS3, FKBP5, TM9SF2, EEF1A1, PPIG, ARHGEF11, CASP5, IGFLR1, ERP29, PRMT9, RB1, RPL37A, RGS1, BOD1L1, MRPL54, CALCRL, SLFN13, CREG1, NR4A2, CD163, GASK1B, LENG8, CCL3, MT-ND3, SLC9A9, DYNC1H1, RHOB, IGF1, FUCA1, RGL1, NCOA7, PRKAG2, CD93, CHST11, TREM1, TAGAP, PTP4A2, ZBED1, CPM, NIT2, IFI44, CD300LF, PLTP, NR4A3, ETV3, CXCL3, PDE4A, PARP8, HBP1, NRP1, SIK3, TAGLN2, IFI44L, HIPK1, VEGFA, IFFO1, INPP4A, CKB, ID2, MMP19, SLC49A4, KREMEN1, OLR1, BCL6, SPTBN1, ABCC1, HBEGF, HLX, MT-ATP8, PLCL2, PRDX1, CEP85, CD52, CTSH, ARHGAP32, BCAP31, CYCS, HEXA, GBP3, CEPT1, ZFP36, ATP6V1A, CDK6, PLXDC2, ATP5MJ, ENTPD1, AGAP1, RUNX1, RASAL2, PSME2, COX4I1, OGFRL1, AIM2, OST4, APOC1, CD44, RNF149, IFI6, MSN, PRDM1, PDK4, TGFBI, CLDN1, ISCA1, CEBPB, BST2, MYO1F, NR4A1, SENP7, ARHGAP26, LYZ, KLF4, NEU1, ELL2, CIMAP1B, AREG, AGTPBP1, EGR1, ITGB5, GPNMB, MX2, C1QC, FYB1, CPVL, C1GALT1, ETS2, PRCP, QKI, ATP6V0E1, NSMCE2, SLC39A10, PSD3, RGS5, IL10, NOTCH2, AKR1A1, FNBP1L, OS9, IFI27, ZBTB20, TGFBR1, CNRIP1, FGL2, LGMN, CTSD, RNASE1, GGNBP2, RPS20, SLC8B1, FRMD4A, APP, MEF2C, PFKFB3, RNF167, DNAJB4, CD1A, MRPS15, OSM, PLAAT4, NPTN, PPM1B, IL1B, DUSP1, TLR6, PLA2R1, ITGAX, MT-ND5, ADK, MAN1C1, METTL21A, CALD1, DUSP2, RALGAPA2, CASS4, SPIDR, CTSS, SRGN, PVRIG, CST3, DENND4A, LILRA3, GUK1, TPM1, ZFP36L2, PBX1, SPARC, STX11, MT-CO3, WWP1, ALDH6A1, MT-CO1, STMN1, NDUFC2, FKBP4, HCST, SLC38A1, FCER1G, TNPO3, RAB7B, CXCL10, CMTM6, CYFIP1, USP36, PLAC8, ATP2B1, CCL8, KCNMB1, ISG15, SERTAD1, RIPK2, ADORA2B, TUBB
